Paper: PMC9761332 (part 1 of 2)
Gene lists read by software from the paper's tables and supplementary files (Rummagene). Names were converted to human gene symbols, whatever the organism studied; row order is not kept.

Column: Table_2.xlsx-ASFV_SY18_DEGs_Clusters-up-regulation
Caption: HuB20 strains of coexpressed genes based on their expression patterns ( Figure 3C , **S2 Table**)  Host gene counts and DEGs with time series  Click here for additional data file
Genes (642): EDNRA, IDUA, NEO1, CAT, IL12RB1, SLC1A3, SIX5, GGT1, TMEM45A, UNC13D, C1QB, KLHL5, SEMA4F, MBOAT1, TMEM98, SLC26A6, TBL1X, SLC41A3, RNF122, CYP27A1, CDCA7L, MXI1, SPP1, STING1, S100A8, VMA22, TBC1D16, PTPN6, ISYNA1, NUCB1, SORL1, PTPRC, VPS54, PYGL, C3AR1, LSP1, EGFL7, SESN3, TULP3, DHRS4, GPAT4, TOR1AIP2, HPGD, PDK2, APEH, CASP3, OXCT1, DUOX1, TMSB4X, CYB561D2, RGS4, DNAJB11, ACSL3, PGLYRP2, HDHD3, ARHGAP4, TMEM225B, AUTS2, PTER, TM7SF3, CARHSP1, IL1R1, ERO1B, SLC44A2, XCR1, STEAP4, TNFSF10, SFXN5, NAGA, PSD3, ST3GAL4, SLC16A1, ZNF467, HSD17B12, RAB11FIP4, FCGR2B, LONP2, NRG1, TRIM38, PRELID2, HNMT, TOR4A, JSRP1, CLN8, LGALS9, ITGB5, BDH1, LCA5, CHCHD6, ARHGAP15, DBI, ATG7, ST3GAL1, AK4, SLC22A17, NREP, PFKL, NIPSNAP3B, SLCO4A1, KCNIP1, STEAP3, CORO1B, PRRT2, MFSD2A, MAMDC2, MRC1, FUT1, GCNT1, GALNT12, NME4, GP9, PRXL2A, HS6ST1, CREM, CTSF, MALT1, CLN6, TSPAN3, IFI30, LIPE, PTPRK, CD59, PAX8, NAGS, DHRS7, TMIGD3, PKIA, DNPEP, LRBA, CACNB4, YPEL2, RASA3, NKIRAS1, TSPAN10, CCDC28B, MANSC1, MYL6B, TRAF7, SUFU, PIK3CD, RAB13, RAB3D, CADPS2, KLF7, GMPR, DDHD2, FKBP8, FAM234A, SMAD9, LIPA, CCDC50, ALDH9A1, GPR160, GCA, ZNF251, FAR1, KDELR3, FCGR3A, ADCY5, C1QA, TTC13, ARSK, SLC44A1, TIMP2, RAB3A, LPIN1, GUSB, PCOLCE, C1R, TCTN3, QDPR, P4HB, FAM78A, PRKRA, PFKP, CD86, CISD3, ACKR2, QPCT, CANX, LIMS2, LZTS2, SPR, MPND, PFKFB2, PXK, GFPT1, RAMP2, DSE, MGAT3, KLHL13, FBXO24, CFP, PPT2, SLC39A10, AXL, TCTA, STAU2, PALMD, P2RX7, TMEM62, CXCR4, GPR34, CCM2L, EEPD1, TAS1R1, DNAI3, TMEM106C, RPS6KA5, PGK1, AP2A1, GM2A, NTRK1, AHCY, TGFBR1, SYDE1, ERG28, GSDMD, CLEC2B, TTPA, TP53INP1, IDI1, CTNNBIP1, UIMC1, ARHGAP9, OSBPL5, CDKN2D, CYP2S1, RARRES1, EVI2B, RTKN, FOXO4, CXCR2, NCOA4, CALR, NIT2, HSD17B4, ULK4, PLXDC2, DZIP1L, TMED10, PSPH, IKBIP, GSTK1, PAPSS2, MCTP1, GPM6B, NAPEPLD, ABCG4, TMEM156, ACOT13, SNX33, RARG, UGP2, CKAP4, TPM2, FCHSD2, HPS3, ESRP1, VDR, DERL3, CD14, CD164, ZNF219, TTC38, CPSF6, SLC40A1, COQ8A, KYNU, LDHD, IL33, CD22, GLO1, KLHL24, PDCD4, SLC7A7, ANPEP, TMCC1, NAPRT, CBX4, RGS19, DNAJC10, NKG7, CTSL, ANKH, ALG9, SERPINB7, CLEC7A, SMPDL3A, SDF2L1, COPG2, B4GAT1, TBC1D9B, ALDH1L2, LRMDA, IL1R2, ARSG, SHOX2, TTC8, TLR1, TPM4, SERPINB10, WIPI1, CGAS, PPFIA3, PSTPIP1, MCM3, TLR3, MYO1F, PIGK, EPHX3, HEBP1, TNFSF13B, ATP6V0A1, CDK19, KLF2, NBR1, NICN1, RASGRP2, CROT, PKIB, SULT1C4, JDP2, LOXL3, PDIA6, RFLNA, TFPI2, RHBDL1, CXADR, PDIA4, NUDT15, MXD4, ALDH2, PLAU, CMTM7, TNFSF15, CD300LB, SERPINF2, LVRN, GJC1, DAB2, MAN1C1, NQO2, ORAI2, KANK1, CARNS1, GDPD1, LAYN, SCFD2, GPBAR1, TMEM140, CAPN3, RBL2, EDDM3B, EVI2A, PLIN1, ADCY4, PLA2G2F, SEMA6B, PIK3R2, SPTBN1, C1QTNF2, PPA1, GIMAP4, TM6SF1, FGF11, CALHM2, ULBP1, SLC33A2, CYP51A1, RBP4, GBA1, DUOX2, CYP4V2, TSPAN13, NT5DC1, JADE2, KLHL8, CHD3, PDIA5, PFKFB4, KMO, PHF21A, MLEC, SLC2A12, ESD, MAGED2, SLC8A1, SORT1, GLT8D1, CASP1, PNKD, HIF1A, PLCD3, ST3GAL2, HSD17B8, SH2D1B, IL10, PORCN, LSS, TENT5A, TECR, RBKS, CATSPER2, PRKAR2B, PLBD1, ARL6IP5, ACAA1, ADIPOQ, RAB43, MGST3, ITM2B, JPH4, TNFRSF11A, TMEM51, CYB5A, FRRS1, SOX12, NDRG2, ADD3, ANKRD13D, SLC27A1, TMEM139, CHPT1, SFXN1, STX1B, CRTAP, ARHGDIB, NDUFC2, LAMB2, EPB41L3, LRFN1, DGCR6L, ABCA3, RASAL3, SGK3, COLEC12, ALPK2, PLA2G7, SIAH2, SAT2, ST8SIA1, LDHB, TPD52, ASAP3, GOLGA5, CACNB3, TTLL1, SEC62, ST6GAL1, AKAP5, FCGR1A, IL13RA1, ATXN10, TREM2, PRAM1, MPDZ, LTA4H, HACD4, ELMOD3, UNC5A, APCDD1, PCK2, HPSE, TFDP2, LEF1, NAAA, TBXAS1, FGL2, SNTB1, PSAT1, CYBRD1, MYCL, TMEM86A, P4HTM, RHCG, ZYG11B, RPA3, MPP1, S100A11, TPCN1, RND2, TFEC, NNT, TNRC6B, ALOX5AP, VNN2, FKBP9, RCBTB2, LY86, ST3GAL3, PRDX2, MAN1A1, APOBEC3B, SMYD3, NME7, SMIM1, PDGFB, N4BP2L1, ADK, ABHD18, BMF, ATP6V1G3, FES, MINK1, CAVIN1, PLTP, MISP3, SPRY2, EIF4A2, TK1, CTSO, IGFBP6, LRP1, ERGIC1, PAPSS1, RAC2, YES1, RAB11FIP5, ACAA2, SLC45A3, SLC6A9, DENND11, G6PC3, FCER1G, GMDS, CD209, PIK3IP1, OLFM1, CALU, CADM4, C1QL2, SCIMP, UNC119, CFAP161, TXNDC16, CDKN2A, TMEM150B, PEX11A, CHI3L2, GLMP, HFE, MTHFD1, YPEL3, FGR, SLC25A1, PLA2G2D, TRIM72, MDH1, TELO2, HERPUD1, APMAP, SCARA5, SBF2, TLR2, CCNG1, GLIS3, CBR3, SCARB1, PLEKHG4B, TIE1, METTL23, SLC60A2, MARCO, PTGES3L, S1PR2, LEPROT, HLTF, CREB3L2, MAN2A2, SYNE2, SIGMAR1, FKBP11, IL18, ENTPD5, GABBR1, MMP9, TPM1, MCM4, INPP5D, GPI, F3, PIK3C2A, NOL4L, CYP7A1, MGST1, IL27RA, LTC4S, SERPING1, PPP1R3B, VCL, ARMC10, DGKQ, RSU1, TEK, TSPAN4, H1-0, AQP9, GPX4, ACSF3, VCAN, GAMT, S100A4, TDRP, SPINT2, NCEH1, SLC38A12, ACADSB, KCNK6, DHRS11, KCNJ15, TMEM229B, ABCD4, ZFP36L2, FBXO17, QSOX1, ASPH, NPDC1, PLOD2, ALDH18A1, MYO1E, MANF, TLR7, FUCA1, ERMP1, MSMB, CCND3, GLIPR1, XBP1, LRP4, CRYZ, PCYOX1, ZNF322, POGLUT1, PON1, PCMTD1, HSPA5, ST6GALNAC4, RCSD1, PCGF2, ACSS2, ELK3

Column: Table_2.xlsx-ASFV_SY18_DEGs_Clusters-Unnamed_1
Caption: HuB20 strains of coexpressed genes based on their expression patterns ( Figure 3C , **S2 Table**)  Host gene counts and DEGs with time series  Click here for additional data file
Genes (73): MKLN1, ST3GAL6, IER5L, BLTP3B, NCAPH, ELOVL5, SNX18, DDHD1, STK26, AQP3, IL1RN, FUT8, C4BPA, IFIT3, CDR2, OSM, ADCY8, TRAF5, NFIL3, ING2, STK38L, FSTL1, ACKR4, DPP4, INPP1, MMP19, PAQR7, ANKMY2, AP1AR, RBFOX2, MID1IP1, SNAPC1, HMGB2, TUBB6, VMP1, RABGAP1L, RAF1, TP53INP2, IVNS1ABP, CRLF2, TNFAIP6, SPHK1, FRMD4B, MMP1, RSRP1, SLC25A27, RPS29, PNRC2, CKAP2, EXTL2, ECHDC2, KBTBD7, CDK1, PNRC1, CHAC1, INPP4B, TESC, ZNF277, CYP4F22, EVA1B, PCLAF, AURKB, TMEM26, CFD, HBEGF, TCF4, NTN4, SLC25A28, RFTN2, RMI2, GPR157, DBN1, SEC23A

Column: Table_2.xlsx-ASFV_SY18_DEGs_Clusters-Unnamed_2
Caption: HuB20 strains of coexpressed genes based on their expression patterns ( Figure 3C , **S2 Table**)  Host gene counts and DEGs with time series  Click here for additional data file
Genes (54): EBPL, FBP1, SLC35D1, C15orf62, TMEM144, ARL4C, TFRC, BRI3BP, ALG5, ERP29, TLR6, THBS1, RASSF4, CCL2, PYCR3, ADAM8, CTSS, EXT1, MARCKS, NDUFS3, AKR7A2, DHRS3, CCL14, TMEM106A, GPR82, NDUFB6, UNC93B1, GPAA1, GLTP, TRAPPC2, CORO1A, TLL2, FLOT2, SLC29A1, AIF1, CCL8, MCEMP1, SCAMP5, ALDH16A1, PIP4K2C, BTK, CCDC69, MXD3, TLR9, SLAMF6, ATP5F1B, FOS, NANS, IL7R, ETFB, C5AR1, NRROS, NPL, TNFSF12

Column: Table_2.xlsx-ASFV_SY18_DEGs_Clusters-Unnamed_3
Caption: HuB20 strains of coexpressed genes based on their expression patterns ( Figure 3C , **S2 Table**)  Host gene counts and DEGs with time series  Click here for additional data file
Genes (30): RFX5, RASSF5, NEDD9, KLF9, PADI2, DHCR24, MAST3, LPL, ZCCHC24, CISH, LGALS3BP, FOXF1, TMEM145, IKZF1, FOSL2, SLC36A4, TUBA8, MYO1G, MYBL2, PRR16, FASN, ATXN1, ARAP1, ADGRE5, SLC16A5, DLL1, IRF2BP2, STC2, ADAMTSL4, RASSF2

Column: Table_2.xlsx-ASFV_SY18_DEGs_Clusters-Unnamed_4
Caption: HuB20 strains of coexpressed genes based on their expression patterns ( Figure 3C , **S2 Table**)  Host gene counts and DEGs with time series  Click here for additional data file
Genes (32): FADS1, KCNJ2, RUSC2, EDN1, DMXL2, FAM43A, VCAM1, LDLR, OSBPL1A, GFPT2, SMAD7, MT2A, ERRFI1, PNPLA2, PLK3, ARX, SQLE, NT5DC2, PDPN, SEZ6L2, EGR2, MITF, ITGA5, EREG, NUPR1, OLR1, BHLHE40, RASGRP1, RASGEF1B, SLC5A3, LTBP3, SH2D3C

Column: Table_2.xlsx-ASFV_SY18_DEGs_Clusters-down-regulation
Caption: HuB20 strains of coexpressed genes based on their expression patterns ( Figure 3C , **S2 Table**)  Host gene counts and DEGs with time series  Click here for additional data file
Genes (379): VHL, FARSA, GCH1, ARPC1A, DOC2A, UBE2I, POLR1H, CHMP2B, MED9, ABITRAM, ALYREF, FARSB, RIPK2, SLC35D2, HARS1, AEN, PPME1, RBMX, UPRT, AZIN1, OSGIN1, USP14, MCUR1, MRPS24, TMOD3, PAQR6, NSFL1C, PDCD2, NUTF2, MED10, DDX39A, DDX39B, INTS1, NMT1, FSAF1, SMG9, FBXO6, GNG10, ATP13A3, ICAM1, ASB1, RBM3, PSMD13, NFKBIB, ST7, UBB, SF1, PSMD10, SLC43A2, ABHD2, RCAN1, RIC8A, MRPL15, SLC7A11, POLR2H, POLR2C, CNBP, MRPL17, GADD45B, SH3GLB1, EMD, GAS2L1, GCLC, MRTO4, TOMM20, ANXA2, TAP1, SELENOI, USP5, PA2G4, IKBKB, ZFYVE27, GNG2, EIF1AD, WASHC1, CTPS1, ZC3H12C, SLC39A3, PSMA3, GMFB, WARS2, CA4, JMJD6, PCGF5, RPF1, RNF121, SLC11A1, KAT5, JAML, TMEM187, AHRR, CYSLTR2, DNAJB1, CASP8, H3-3B, RNF149, HMOX1, DUSP3, ITGB1BP1, CRLS1, PSMD3, CACYBP, DNAJC2, EIF6, KIAA1191, VXN, ARMC5, BLVRB, IBA57, RCE1, SNRPB, IKBKG, PDCD6, EIF3J, OCSTAMP, ZFP2, TTC23L, PSMA4, DDX42, HSPBP1, HNRNPM, HTATIP2, DNAJB2, TNFAIP3, SLC22A3, EIF4E, TANGO2, COQ10B, NPC1, GPSM1, RHOC, DRC9, RWDD1, ATAD3A, PSMB6, PSMD14, PNO1, VDAC2, TGFA, TERF1, PES1, GOSR2, SLC3A2, CLTB, ING5, SPPL2A, BORCS8, LGALS3, YWHAH, P4HA2, SNRNP40, SCCPDH, CIAPIN1, NFKBIE, NQO1, DDX3X, ODC1, FLT1, EWSR1, SLAMF7, MRPL58, PSMD2, DKC1, GPR183, HSPB1, HCCS, MAPK8, BNIP1, NPAS1, ATF3, RYK, CNOT9, ADPRS, PSMD7, MCRS1, TAF9B, SLC12A4, PITPNA, PEX16, SYS1, RCN2, QSOX2, PPID, OGA, SAG, CYTH1, AATF, FJX1, SNX8, EIF1AX, WSB2, CSTF2, SLC66A1, PSMD1, TSR2, PSMB7, THOC6, NIP7, SNRPF, ATXN7, NKIRAS2, EVI5L, ROPN1L, EMP3, GSS, SS18, PSMB4, IGFBP7, MRPL49, DDA1, PPIF, PSMB1, ASL, RXRB, PSMB2, CHORDC1, CD274, CCT3, KMT5B, RAB2B, NAA50, TCP1, PSMG3, MRPS10, PSMC4, TRAF2, EIF1B, NGDN, TMA16, TXLNA, VAMP3, CSF3, PDRG1, YWHAQ, PSMC3, PSMD4, TM4SF19, HSP90AA1, GRWD1, GADD45G, PARP12, PEA15, TTC1, RXYLT1, FAM13B, TDG, KCMF1, DOLPP1, CXCL2, EIF1, SNAPC2, TSPAN12, DESI1, RGS10, YBX3, RAB7B, SFPQ, PRKAB2, FOSB, YWHAG, SNRPD1, AHSA1, MRPL11, HNRNPH1, PSMC1, PTPRR, SLC25A22, FITM2, SQSTM1, DYNLRB1, FURIN, POLR3H, SOD1, C10orf143, TXNL1, KCTD5, CDKN3, RRP15, PLEKHB2, THAP7, E2F4, HINT3, SLC4A2, CTSL, ZFP69B, MAGOHB, MPHOSPH6, FRMD3, APEX1, MAP3K8, NFKB2, NEK6, RPRD1B, VAPA, SRSF2, GBP1, LMNA, POLR3D, SLC39A8, TIPRL, ITFG2, SF3A3, NOL10, PPP2R1A, PSMB3, AKIP1, BUB3, PHF1, MOB1B, PSMA7, BAG1, EPC2, NCLN, DRG1, SLC1A5, RAD23A, CASP14, CHTOP, CD40, SYT14, AMBN, GTF2B, EXOSC2, VCP, GAR1, NR2C2AP, TRMT61A, PFN2, TXNRD1, PSMD6, CNPPD1, SCAMP3, REXO2, EIF3B, SRSF6, AMH, CLIC2, NAP1L4, RNPEP, PHKA2, G3BP1, ABCF2, DCTN5, SLC39A6, MLST8, RBM18, PSMD8, UFD1, TMEM254, WDR4, SDSL, LMNB2, RNF115, TNIP1, CXCL10, VEZT, HIPK3, CHCHD4, RNF11, CDK2AP1, ADRM1, PRMT5, PLAC9, ILF3, MRPS18A, ARMC6, CD9, LTV1, GPR132, FEN1, HDGFL3, COPRS, NPLOC4, GPS2, E2F6, THOC1, PRPF38A, TMEM185B, RAC1

Column: Table_2.xlsx-ASFV_SY18_DEGs_Clusters-Unnamed_8
Caption: HuB20 strains of coexpressed genes based on their expression patterns ( Figure 3C , **S2 Table**)  Host gene counts and DEGs with time series  Click here for additional data file
Genes (120): TENT4B, SUSD6, UBE2L6, SLC8B1, C16orf54, PAFAH1B1, CEP83, CIPC, ZC3H12A, RB1CC1, NAMPT, EZH2, ARHGAP10, HERC5, MARCKSL1, AHCTF1, GRK6, NAP1L1, ETV3, SMOX, CHST3, RETREG1, BCL2, AKAP6, MOB3A, ADM, ATF4, FAM107A, JADE3, MX1, CXCL8, RRN3, BIRC3, STX3, PPM1L, TNFRSF1B, PLAA, HMGA1, FBXO32, SIK1, SCIN, MAT2A, CRACDL, KLF11, GLUL, TRAF3, LRRC8C, ADORA2A, CLCF1, PDK4, RAE1, SPI1, RNF19B, PIM3, LMO4, ARC, EXO5, UBQLN1, CSRP2, KCNN4, C3, SFN, ARIH2, OSER1, SLC30A1, KCNAB2, EMP1, CHPF2, TENT4A, B4GALT5, PVR, PHF11, N4BP1, IFIH1, TSC22D3, SLC23A2, IFNGR2, AGO2, ATP1B1, NDEL1, GABARAPL1, KCTD10, RASSF1, RRAD, RAB11FIP1, DUSP5, CTTN, CCL4, HSPH1, VPS37A, TICAM1, DGKD, PHLDA2, REEP1, PLIN2, MTFR1, NR4A1, TIMP1, TIPARP, ANGPTL4, PANX2, MLLT11, PTGS2, SNX9, FAM219A, FCN2, AMPD3, LNPK, SOD2, ABL2, IRF1, TFE3, FYN, PSMD11, PLPP1, EPS8, MCMDC2, CKB, NRP2, PIM2

Column: Table_2.xlsx-ASFV_SY18_DEGs_Clusters-Unnamed_9
Caption: HuB20 strains of coexpressed genes based on their expression patterns ( Figure 3C , **S2 Table**)  Host gene counts and DEGs with time series  Click here for additional data file
Genes (50): KPNA4, RHEBL1, RASGRP3, ZFAND5, RTN4, ID1, KIF22, IGSF23, DNAJB4, ARL5B, PHAX, TUBA4A, CHMP4B, MACC1, HSF2, ABHD4, NDFIP2, UBE2C, NFKBIA, CLIC4, ST8SIA4, AREG, C3orf38, ZRANB1, PRNP, HCAR2, BAZ1A, SERPINE1, RIT1, FAS, PMP22, RUFY3, GRK5, TMEM117, JAG1, GRAMD2B, CD48, TNF, ATP6V0D2, TPPP3, USP33, SLC35E4, CD247, MNDA, TNFSF14, CCNB1, NOCT, DSTN, ANKRD22, ID3

Column: Table_2.xlsx-ASFV_SY18_DEGs_Clusters-Unnamed_10
Caption: HuB20 strains of coexpressed genes based on their expression patterns ( Figure 3C , **S2 Table**)  Host gene counts and DEGs with time series  Click here for additional data file
Genes (59): BUD31, C1orf52, PFDN4, LYSET, SBDS, SRP19, ACTR3, JCHAIN, PSMC2, GSTO1, ANXA5, PSMA1, TIMM10, PYURF, PSMA6, TPRKB, MAGOH, YWHAZ, NUP35, POLE4, MSR1, ARL4A, NMD3, EIF2S1, NME1, ECHDC1, UBXN4, MPDU1, MOB4, SFTPC, TAF13, LSM3, VTI1B, ZCRB1, EIPR1, ARG1, FCF1, SRSF3, DCAF13, COMMD8, NXT2, GPATCH11, UCHL3, DIABLO, ANXA1, RGS1, MRPL46, UBE2D3, MED31, COPS4, PSMC6, POLR2K, TRA2B, COMMD3, RPL7L1, BCAS2, SUGT1, QRSL1, MRPL48

Column: Table_2.xlsx-ASFV_SY18_DEGs_Clusters-Unnamed_11
Caption: HuB20 strains of coexpressed genes based on their expression patterns ( Figure 3C , **S2 Table**)  Host gene counts and DEGs with time series  Click here for additional data file
Genes (35): CYP1B1, NPM3, ELAC2, DPH6, HMGN1, SNRPA, ORAI3, IKBKE, LYL1, PPP1R11, IL1B, RUFY1, BMI1, PWP2, EIF5A, PHACTR1, GTPBP3, SLC12A7, TIMM44, SRSF1, TOMM40, CTBP1, MACROH2A1, WAS, PPP5C, EXOSC5, MBOAT7, GALE, VPS26B, TLCD1, UCP3, U2AF2, LTB4R, LITAF, RUVBL1

Column: Table_2.xlsx-ASFV_SY18_DEGs_Clusters-Unnamed_12
Caption: HuB20 strains of coexpressed genes based on their expression patterns ( Figure 3C , **S2 Table**)  Host gene counts and DEGs with time series  Click here for additional data file
Genes (17): SCNM1, DNAJB9, PDZK1IP1, CCPG1, YPEL5, CETN2, RGS2, DUSP11, GKAP1, FXR1, DNAJC3, EIF3M, CKS2, RAP1B, PLK2, ECD, CDA

Column: Table_2.xlsx-ASFV_SY18_DEGs_Clusters-Unnamed_13
Caption: HuB20 strains of coexpressed genes based on their expression patterns ( Figure 3C , **S2 Table**)  Host gene counts and DEGs with time series  Click here for additional data file
Genes (14): ATP5MK, TMEM126A, DYNLL1, CYCS, CPNE5, ITGAM, XTBD1, IMMP1L, NDUFS6, AMZ2, CMC2, PDCD5, G0S2, FCAR

Column: Table_2.xlsx-ASFV_HuB20_DEGs_Clusters-up-regulation
Caption: HuB20 strains of coexpressed genes based on their expression patterns ( Figure 3C , **S2 Table**)  Host gene counts and DEGs with time series  Click here for additional data file
Genes (424): LSP1, DAB2, ST6GAL1, ANKRD13D, IL1R2, DPY19L1, DZIP1L, CUX1, HLTF, HIBADH, QPCT, FKBP9, PDIA4, ALDH6A1, CISD3, LEPROT, LIPA, MAN1C1, PYGL, GPI, GSDMD, HSD17B8, NDRG2, MAN1A1, IL13RA1, CADPS2, PLA2G7, LZTS2, SCFD2, P4HTM, SEMA4F, AXL, MCM3, ATP6V1G3, NCEH1, AQP9, ADAM8, FGF11, HSD17B4, MLEC, UNC5A, POGLUT1, MBOAT1, ULBP1, CATSPER2, ALPK2, GCNT1, MYO1F, C3AR1, TSTD1, F3, CALR, S100A8, DHRS3, LDHB, TTC38, PEAK1, DUOX2, LVRN, HNMT, PTPN6, NEO1, ATXN10, PPA1, PRDX2, GAMT, VCAN, TSPAN4, PLA2G2D, GSTK1, SH3D19, HS6ST1, CLEC7A, RAB42, PDIA5, ERG28, RGS4, FRRS1, GMPR, LPIN1, NUCB1, NKIRAS1, LRBA, TMEM106C, QDPR, GM2A, POGLUT3, PCYOX1, CYP4V2, KANK1, TM6SF1, SPP1, HYOU1, SLC8A1, IL33, CD300LB, SMYD3, CLN6, JAK3, LY86, RAB13, TRIM72, BDH1, RND2, MAGED2, SLC2A12, UNC13D, MYO1E, GPAT4, ADD3, TAS1R1, PSTPIP1, PRAM1, SESN3, CKAP4, MXD4, RBL2, KMO, KLF7, ATG7, CAPN3, ALG5, TBC1D9B, SLC44A2, CYP2S1, JPH4, ACKR2, ARSK, GLMP, ALDH18A1, TECR, ST8SIA1, DHRS7, ALG9, FUCA1, SMAD9, MFSD2A, ERP29, HYAL1, EXT1, MCM4, FGD1, TNRC6B, GUSB, TLR9, PLAC8, CSNK1G1, SEMA6B, ARSG, MPDZ, EPB41L3, RAMP2, TLR3, EGFL7, PCGF2, SLC35D1, AIG1, LRMDA, GPR34, CORO2A, PSAT1, RHBDL1, RASA3, GPBAR1, GNS, HPSE, CD180, PLOD2, RNASET2, TNFRSF11A, MSMB, DENND11, HFE, CAVIN1, ERMP1, TMCC1, THBS1, ERGIC1, VDR, STAU2, ADIPOQ, NOL4L, ADCY4, PLCD3, ISYNA1, CYB5A, LAMP1, TLR1, PDGFB, NRP1, RHCG, NIPSNAP3B, TMSB4X, NRG1, STX1B, CROT, MYCL, DNAJC10, STEAP4, NAPEPLD, OXCT1, RPS6KA5, PTPRK, EBPL, ZNF467, GGT1, NME4, SMPDL3A, CHPT1, MGST3, CHCHD6, RASAL3, FAM120A, KCNK6, SCIMP, GJC1, UIMC1, NREP, AIF1, NHERF4, TM7SF3, CTSO, FCGR1A, ULK4, RAB43, IDUA, LRP4, MAMDC2, PGLYRP2, CXCR2, MMP9, LONP2, E2F7, RAB11FIP4, SLC29A1, SBF2, PLXDC2, CA12, SPTBN1, ELMOD3, CYP26B1, PAX8, FES, ESR1, TFRC, ANKH, GLT8D1, FKBP11, NKG7, ACSS2, CREB3L2, ZNF322, FCGR2B, CCL14, IFI27, PGAP2, PIK3R2, GBA1, SCPEP1, GLTP, CTSL, COQ8A, TSPAN10, ALDH1L2, ORAI2, P2RX7, ZNF251, MRTFB, ZFP36L2, KCNIP1, TRPS1, NPL, P4HB, CCDC50, BMF, GMDS, RFLNA, ACSL3, DUOX1, PTPRC, CHI3L2, ELK3, ACADSB, MTHFD1, CRTAP, SLC22A17, FKBP8, CDKN2A, GPM6B, ST3GAL2, CD209, ACAA1, NCOA4, FAM234A, ADCY5, PSD3, ALDH9A1, TMED10, HSD17B12, ZYG11B, CASP1, ASPH, FGL2, STRBP, SNTB1, SERPING1, DDHD2, RARRES1, SERPINB10, ITM2B, C2, TFPI2, YPEL2, COLEC12, AHCY, EEF2K, AK4, ITGB5, AUTS2, PORCN, NAAA, RAC2, NQO2, TXNDC16, RBKS, SIGMAR1, SHTN1, PLBD1, ACTN1, TMEM98, LDHD, LTA4H, XCR1, PRXL2A, TMEM62, ARHGAP4, JDP2, LSS, CD14, TULP3, SCAMP5, PLTP, CD86, SORL1, AGAP1, STEAP3, ABCD4, ACAA2, DNAJB11, VSIG10, VCL, CD22, LOXL3, TBL1XR1, DGCR6L, ANPEP, KDELR3, ATP6V0A1, TMEM229B, SULT1C4, PIK3C2A, C1R, C1QTNF2, ARHGDIB, MAN2A2, SYNE2, ALOX5AP, TTC13, HACD4, TPP1, FGR, PADI2, TMEM225B, MARCKS, TTPA, TPCN1, GIMAP4, ST14, IL18, JSRP1, SLC25A1, PFKFB2, NBR1, TENT5A, AKAP5, SYDE1, ETFB, SCARB1, FBXO24, IL1R1, SFXN1, PLAU, EEPD1, TNFSF15, PAPSS2, GCA, CCM2L, TLR7, NLRX1, DHRS4, APP, APOBEC3B, TBL1X, HEBP1, METTL23, HEATR5A, SLC1A3, KLHL8, MRC1, CAT, SLC44A1, EVA1A, NIT2, RCBTB2, TPM1, FBXO17, CDCA7L, UNC119, ACACA, EDNRA, IL27RA, KLHL13, NNT, SFXN5

Column: Table_2.xlsx-ASFV_HuB20_DEGs_Clusters-Unnamed_1
Caption: HuB20 strains of coexpressed genes based on their expression patterns ( Figure 3C , **S2 Table**)  Host gene counts and DEGs with time series  Click here for additional data file
Genes (74): CPSF6, LIMS2, SNX18, DBN1, CKAP2L, ECHDC2, GLIS3, GPX4, PON1, PPIB, PDK2, PDCD4, PCMTD1, PKIB, ACOT13, EDDM3B, RAB11FIP5, MXI1, CYP4F22, CYP27A1, GFPT1, TFDP2, SCARA5, ANGPTL2, PSPH, PCLAF, PDIA6, WIPI1, BEND5, C1QA, RCSD1, KBTBD7, ENTPD5, CALU, TK1, NDUFC2, ELOVL5, C1QB, PRKAR2B, ERO1B, TREM2, CMTM7, GDPD1, ST3GAL3, ADCY8, DAP, S100A11, PDE4D, APCDD1, MCTP1, SLC25A27, FSTL1, CFP, IFI30, OCRL, CPEB3, NTRK1, FCGR3A, HSPA5, DERL3, PKIA, TIMP2, HERPUD1, TREM1, N4BP2L1, ST3GAL4, MANF, C4BPA, MARCO, RMI2, TPM2, TP53INP2, SORT1, SDF2L1

Column: Table_2.xlsx-ASFV_HuB20_DEGs_Clusters-Unnamed_2
Caption: HuB20 strains of coexpressed genes based on their expression patterns ( Figure 3C , **S2 Table**)  Host gene counts and DEGs with time series  Click here for additional data file
Genes (27): FBXO39, CCL2, CMPK2, IL7R, TMEM144, UBE2L6, TLR6, IFIT3, BRI3BP, STAT1, PIP4K2C, SLAMF6, CCL8, MALT1, CCDC69, HERC5, PARP12, FBP1, NRROS, ETV7, UNC93B1, SLC5A6, IFIT5, IFIT2, C5AR1, USP18, TNFSF13B

Column: Table_2.xlsx-ASFV_HuB20_DEGs_Clusters-Unnamed_3
Caption: HuB20 strains of coexpressed genes based on their expression patterns ( Figure 3C , **S2 Table**)  Host gene counts and DEGs with time series  Click here for additional data file
Genes (93): SLC27A1, LAMB2, SLC41A3, RARG, SLC16A5, SNX33, PRSS22, AP2A1, CAPN1, ACSF3, SIAH2, CCND3, FOS, SLC38A12, MANSC1, CORO1B, FLVCR2, HEXD, SEZ6, LGALS3BP, TMEM150B, PCK2, MGAM, ST3GAL1, SLC40A1, ZNF219, SAT2, CTSF, TBC1D16, SIDT2, SLC6A9, SLC60A2, MAN2C1, CCDC28B, TELO2, INPP5D, USP22, C1QL2, SUFU, PIK3IP1, PDGFC, GNAS, SPINT2, NPDC1, CDH24, ALDH2, ABCA3, PRKACA, ST6GALNAC4, TNFSF12, CTSA, NAGA, TMEM106A, TIE1, LAYN, ABCC5, PCOLCE, TMEM145, FLOT2, SLC45A3, CYB561D2, EPHX3, RASGRP4, ITIH4, APEH, DENND6B, ASAP3, ARHGEF25, QSOX1, FGD3, MGAT3, ARHGAP9, RTKN, SERPINF2, GABBR1, PARP1, E2F2, NRBP2, MMP11, FAM78A, MYO1G, SLC33A2, RGS19, STING1, APMAP, DGKQ, LRP1, SLC26A6, FOXO4, FUT1, OSBPL5, PLIN1, PFKFB4
